Gene lists read by software from the paper's tables and supplementary files (Rummagene). Names were converted to human gene symbols, whatever the organism studied; row order is not kept.

Genes (167): ACAA2, ACTN4, AHNAK, ALDH6A1, ALDOA, ALYREF, ANXA2, ANXA7, APOBEC2, ATP5F1A, CAVIN1, CCT3, CCT4, CCT6A, CIRBP, CKAP4, CLTC, COL14A1, CS, CYFIP1, DAP3, DARS1, DCN, DDX39B, DEK, DHX9, DMD, EEF1A1, EEF2, EIF1, EIF3A, EIF3B, EIF4A1, EIF4A2, EIF4G1, ENO1, ESF1, FARSB, FKBP3, FLNA, G3BP1, GANAB, GDI2, GOT2, H1-0, H1-10, H1-2, H1-4, H1-5, H4C6, HADHB, HMGB1, HNRNPA1, HNRNPA3, HNRNPC, HNRNPDL, HNRNPM, HNRNPR, HNRNPU, HSD17B10, HSP90AA1, HSP90AB1, HSPA8, HSPB1, HSPE1, IARS2, ILF2, IMMT, KHSRP, LGALS1, LGALS3, LONP1, LRRC47, LTA4H, MAP4, MDH2, METAP2, MSN, MYH4, MYH9, MYO18A, NOP58, PA2G4, PABPC4, PABPN1, PCBP1, PCBP2, PDIA3, PFN1, PPIA, PRDX1, PRKCSH, PRKDC, PRMT1, PSMA1, PSMA6, PSMC1, PTBP1, RBMX, RPL10A, RPL11, RPL12, RPL13, RPL14, RPL15, RPL17, RPL18, RPL18A, RPL22, RPL23, RPL24, RPL27, RPL27A, RPL29, RPL32, RPL35, RPL3L, RPL4, RPL6, RPL7, RPL7A, RPL8, RPL9, RPLP0, RPN1, RPS11, RPS12, RPS13, RPS15A, RPS18, RPS19, RPS25, RPS27A, RPS27L, RPS3A, RPS4X, RPS8, RPS9, RPSA, RTCB, RTN4, S100A4, SERPINH1, SLC25A11, SNRNP200, SNRPD1, SNU13, SPTBN1, SUCLG1, TCP1, TFRC, TRAP1, TRIM28, TUBB4B, TUFM, TXN, UBA1, UBE2N, UBE2O, VCP, VIM, XIRP1, XRCC5, XRCC6, YBX3, YWHAE, YWHAG
Column: 41598_2025_87995_MOESM6_ESM.xlsx-ST-6C-Unnamed_2

Genes (177): ACAA2, ACTN4, AHNAK, ALDH6A1, ALDOA, ALYREF, ANP32A, ANXA11, ANXA2, ANXA7, API5, APOBEC2, ATP5F1A, C1QBP, CAVIN1, CCT3, CCT4, CCT5, CCT6A, CIRBP, CISD2, CKAP4, CLTC, COL14A1, CS, DARS1, DCN, DDX39B, DDX3X, DHX9, EEF1A1, EEF2, EIF1, EIF2S3, EIF3A, EIF3B, EIF4A1, EIF4G1, EIF5, EIF5AL1, ENO1, ESF1, FARSA, FARSB, FASN, FLNA, G3BP1, GANAB, GDI2, GOT2, H1-0, H1-10, H1-2, H1-4, H1-5, H4C6, HADHB, HNRNPA1, HNRNPA3, HNRNPC, HNRNPD, HNRNPDL, HNRNPH1, HNRNPH3, HNRNPK, HNRNPM, HNRNPR, HNRNPU, HSD17B10, HSP90AA1, HSP90AB1, HSPA8, HSPB1, HSPE1, IARS2, ILF2, IMMT, IPO5, KPNB1, LGALS1, LGALS3, LONP1, LTA4H, MAP4, MAPRE1, MCTS1, MDH2, MSN, MYH10, MYH4, MYH9, MYO18A, PA2G4, PABPC4, PABPN1, PARK7, PCBP1, PCBP2, PDIA3, PEBP1, PFN1, PPIA, PRDX1, PRKCSH, PSIP1, PSMA1, PSMA6, RACK1, RARS1, RPL11, RPL12, RPL13, RPL15, RPL18, RPL18A, RPL21, RPL22, RPL23, RPL23A, RPL24, RPL27, RPL27A, RPL29, RPL3, RPL3L, RPL7, RPL7A, RPL9, RPLP0, RPN1, RPS12, RPS13, RPS14, RPS15A, RPS16, RPS18, RPS2, RPS25, RPS27A, RPS27L, RPS3, RPS3A, RPS4X, RPS5, RPS8, RPS9, RPSA, RTN4, RTRAF, SERPINH1, SLC25A11, SNRPD1, SNU13, SPTBN1, SRP14, STAU1, STRAP, SUCLG1, TARDBP, TCP1, TFAM, TFRC, TPT1, TRA2B, TRIM28, TSN, TUBB4B, TUFM, U2AF2, UBA1, VCP, VIM, XIRP1, XRCC5, XRCC6, YWHAE, YWHAG
Column: 41598_2025_87995_MOESM6_ESM.xlsx-ST-6C-Unnamed_4

Genes (161): ACADM, ACADS, ACADVL, ACAT1, ACTN2, ACTN4, ADSS1, AGL, AIFM1, ALB, ALDOA, ANK1, APOA1, APOB, APOE, ATP1A1, ATP6V1A, BAG3, BCKDK, BIN1, C1QBP, CACNA1S, CALM3, CAP2, CAPN3, CASQ1, CAVIN1, CCT5, CFL2, COL12A1, COL4A1, COL6A1, COL6A2, COL6A3, COPA, COQ9, COX6B1, CPT2, CRYAB, CSRP3, CUL3, CYC1, DAG1, DBT, DES, DLD, DLST, DMD, DMPK, DNM2, DYSF, EIF2B3, ENO3, EPHX1, ETFB, F2, FARSB, FBN1, FH, FTH1, GANAB, GBE1, GLUD1, GNAS, GOT2, GPD1, HADH, HADHA, HADHB, HBB, HINT1, HK1, HNRNPA1, HNRNPDL, HSD17B10, HSPG2, IDH2, ITGA7, KLHL41, KNG1, L2HGDH, LAMA2, LAMA4, LAMB2, LDHA, LMOD3, LONP1, MDH2, MECP2, MT-ND1, MT-ND5, MTX2, MYH14, MYH6, MYH7, MYOT, MYPN, NDUFA11, NDUFB10, NDUFB3, NDUFB9, NDUFC2, NDUFS1, NDUFS2, NDUFS3, NDUFS4, NDUFS6, NDUFS7, NDUFS8, NDUFV1, NDUFV2, NEFL, NNT, PDHA1, PDHB, PDHX, PFKM, PGAM2, PGK1, PGM1, PHKA1, PRDX1, PRKAR1A, PRKCSH, PRPS1, PYGM, QDPR, RPS20, RYR1, SCO1, SDHA, SDHB, SERPINA1, SGCA, SGCB, SGCD, SGCG, SLC25A11, SLC25A4, SLC37A4, SLC4A1, SNTA1, SPTA1, STIM1, SUCLA2, SUCLG1, TCAP, TF, TG, TMPO, TNNC1, TPM1, TPM3, TPP1, TTN, TUFM, UBA1, UQCRC2, UQCRFS1, VCL, VCP
Column: 41598_2025_87995_MOESM9_ESM.xlsx-ST-8A-Human_Phenotype_-_Abnormal_circulating_metabolite_concentration

Genes (144): ACADM, ACADS, ACADVL, ACAT1, ACTN2, ACTN4, ADSS1, AGL, AIFM1, ALB, ALDOA, ANK1, APOA1, APOB, ATP1A1, ATP6V1A, BAG3, BIN1, CACNA1S, CALM3, CAP2, CAPN3, CASQ1, CAVIN1, CFL2, COL12A1, COL6A1, COL6A2, COL6A3, COPA, COQ9, COX6B1, CPT2, CRYAB, CSRP3, CTNNB1, CYC1, DAG1, DBT, DES, DLD, DLST, DMD, DYSF, ENO3, EPHX1, ETFB, F2, FARSB, FBN1, FTH1, GANAB, GBE1, GLUD1, GNAS, GOT2, GPD1, GPHN, HADH, HADHA, HADHB, HBB, HINT1, HK1, HNRNPA1, HNRNPDL, HSD17B10, HSPG2, IDH2, ITGA3, KLHL41, KNG1, LAMA2, LAMA4, LAMB2, LDHA, LMOD3, LONP1, MDH2, MTX2, MYH14, MYH7, MYOT, MYPN, NDUFB10, NDUFB3, NDUFB9, NDUFC2, NDUFS1, NDUFS2, NDUFS3, NDUFS4, NDUFS6, NDUFS7, NDUFV1, NDUFV2, NEFL, NNT, PABPN1, PDHA1, PDHB, PDHX, PFKM, PGAM2, PGK1, PGM1, PHKA1, PLN, PRDX1, PRKAR1A, PRKCSH, PRPS1, PYGM, RYR1, SDHA, SDHB, SDHC, SERPINA1, SGCA, SGCB, SGCD, SLC25A11, SLC25A20, SLC25A4, SLC4A1, SPTA1, STIM1, SUCLA2, SUCLG1, TCAP, TF, TMEM43, TMPO, TNNC1, TPM1, TPM3, TPP1, TTN, TUFM, UBA1, UQCRC2, UQCRFS1, VCL, VCP
Column: 41598_2025_87995_MOESM9_ESM.xlsx-ST-8A-Unnamed_2

Genes (154): ACADM, ACADS, ACADVL, ACAT1, ACTN2, ACTN4, ADSS1, AGL, AIFM1, ALB, ALDOA, ANK1, ANKRD1, APOA1, APOB, APOE, ATP1A1, ATP6V1A, BAG3, BIN1, C1QBP, CACNA1S, CALM3, CAP2, CAPN3, CASQ1, CAVIN1, CCT5, CFL2, COL12A1, COL4A1, COL6A1, COL6A2, COL6A3, COQ9, COX6B1, CPT2, CRYAB, CSRP3, CTNNB1, CYC1, DES, DLD, DLST, DMD, DYSF, ENO3, ETFB, F2, FARSB, FBN1, FH, FTL, GANAB, GBE1, GLUD1, GNAS, GOT2, GPD1, HADH, HADHA, HADHB, HBB, HINT1, HK1, HNRNPA1, HNRNPDL, HSD17B10, HSPG2, IDH2, ITGA3, ITGA7, KLHL41, KNG1, L2HGDH, LAMA2, LAMA4, LAMB2, LDHA, LMAN1, LMOD3, LONP1, MDH2, MT-ATP6, MTX2, MYH14, MYH7, MYOT, MYPN, NDUFA11, NDUFB10, NDUFB3, NDUFB9, NDUFS1, NDUFS2, NDUFS3, NDUFS4, NDUFS6, NDUFS7, NDUFS8, NDUFV1, NDUFV2, NNT, PABPN1, PDHA1, PDHB, PDHX, PDP1, PEX1, PFKM, PGAM2, PGK1, PGM1, PHKA1, PRDX1, PRKAR1A, PRKCSH, PRPS1, PRSS1, PYGM, QDPR, RYR1, SDHA, SDHB, SERPINA1, SGCA, SGCB, SGCD, SGCG, SLC25A11, SLC25A20, SLC25A4, SLC4A1, SNTA1, SPTA1, SUCLA2, SUCLG1, TCAP, TF, TG, TKFC, TMEM43, TMPO, TNNC1, TPM1, TPM3, TPP1, TTN, TUFM, UBA1, UQCRC2, UQCRFS1, VCL, VCP
Column: 41598_2025_87995_MOESM9_ESM.xlsx-ST-8A-Unnamed_4

Genes (238): AARS1, ACADM, ACADS, ACADSB, ACADVL, ACAT1, ACO2, ACTN2, ADSS1, AGL, AHSG, AIFM1, ALDH3A2, ALDH6A1, ALDOA, AMPD1, ANK1, ANK3, ANXA11, APOA1, APOE, ATAD1, ATIC, ATP1A1, ATP1A2, ATP2A1, ATP6V1A, BAG3, BIN1, C1QBP, CACNA1S, CAMK2B, CAMK2G, CAP2, CAPN1, CAPN3, CASQ1, CAVIN1, CCT5, CD59, CFL2, CLTC, COL12A1, COL1A1, COL4A1, COL4A2, COL6A1, COL6A2, COL6A3, COQ8A, COQ9, COX4I1, COX5A, COX6B1, COXFA4, CPT2, CRYAB, CSRP3, DAG1, DARS1, DBT, DCTN1, DDOST, DDX3X, DES, DLD, DMD, DMPK, DNAJB2, DNM1L, DNM2, DYSF, ECHS1, EEF1A2, EIF2B3, EIF2S3, ENO3, EPM2A, ERLIN2, ETFB, F2, FARSB, FBN1, FH, FLNA, GAMT, GBE1, GNAS, GOT2, GPI, GSN, GYG1, GYS1, H1-4, HADH, HADHA, HADHB, HINT1, HK1, HNRNPA1, HNRNPDL, HNRNPK, HNRNPU, HSD17B10, HSPB1, HSPG2, HUWE1, IARS2, IDH2, ITGA7, KLHL40, KLHL41, L2HGDH, LAMA2, LAMA4, LAMB1, LAMB2, LDHA, LMNB1, LMOD3, LONP1, MAPRE2, MDH2, MECP2, MT-CO2, MT-ND1, MT-ND5, MTX2, MYBPC1, MYH14, MYH2, MYH3, MYH6, MYH7, MYL1, MYL2, MYOT, MYPN, NDUFA11, NDUFA12, NDUFA13, NDUFA2, NDUFA9, NDUFB10, NDUFB11, NDUFB3, NDUFB8, NDUFB9, NDUFC2, NDUFS1, NDUFS2, NDUFS3, NDUFS4, NDUFS6, NDUFS7, NDUFS8, NDUFV1, NDUFV2, NEFL, OGDH, OPA1, PARK7, PDHA1, PDHB, PDHX, PFKM, PFN1, PGAM2, PGK1, PGM1, PHKA1, PHKB, PPP1CB, PPP2R1A, PRDX1, PRKACA, PRKAR1A, PRPS1, PSAP, PSMD12, PYGM, QARS1, QDPR, RAB11B, RAB7A, RAC1, RARS1, RPL10, RPS20, RPS6KA3, RTN2, RYR1, SCO1, SDHA, SDHB, SERPINA1, SERPINH1, SGCA, SGCB, SGCD, SGCG, SLC25A12, SLC25A3, SLC25A4, SLC4A1, SOD1, SPEG, SPTA1, SPTAN1, STAC3, STIM1, SUCLA2, SUCLG1, TCAP, TECR, TG, TMCO1, TMPO, TNNC1, TNNT1, TPI1, TPM1, TPM3, TPP1, TTN, TUBA8, TUBB2A, TUFM, UBA1, UGP2, UNC45B, UQCRFS1, UQCRQ, VAPB, VCL, VCP, WARS1, YWHAG
Column: 41598_2025_87995_MOESM9_ESM.xlsx-ST-8B-Human_Phenotype_-_Abnormal_muscle_physiology

Genes (203): ACADM, ACADS, ACADVL, ACAT1, ACO2, ACTN2, ADSS1, AGL, AIFM1, ALDH3A2, ALDH5A1, ALDH6A1, ALDOA, AMPD1, ANK1, APOA1, ATAD1, ATP1A1, ATP1A2, ATP2A1, ATP6V1A, BAG3, BIN1, CACNA1S, CAMK2B, CAMK2G, CAP2, CAPN1, CAPN3, CASQ1, CAVIN1, CD59, CFL2, CLTC, COL12A1, COL1A1, COL1A2, COL4A2, COL6A1, COL6A2, COL6A3, COQ8A, COQ9, COX4I1, COX5A, COX6B1, COXFA4, CPT2, CRYAB, CSRP3, CTNNB1, DAG1, DARS1, DBT, DCTN1, DDOST, DES, DLD, DMD, DNM1L, DYSF, ECHS1, EEF1A2, ENO3, EPM2A, ERLIN2, ETFB, F2, FARSB, FBLN1, FBLN5, FBN1, FLNA, GAMT, GBE1, GNAS, GOT2, GPHN, GPI, GSN, GYG1, GYS1, H1-4, HADH, HADHA, HADHB, HINT1, HK1, HNRNPA1, HNRNPDL, HNRNPU, HSD17B10, HSPB1, HSPG2, IARS2, IDH2, ITGA3, KLHL40, KLHL41, LAMA2, LAMA4, LAMB1, LAMB2, LDHA, LMNB1, LMOD3, LONP1, LYRM7, MDH2, MT-CO2, MTX2, MYBPC1, MYH14, MYH2, MYH3, MYH7, MYL1, MYL2, MYOT, MYPN, NDUFA13, NDUFA9, NDUFB10, NDUFB3, NDUFB8, NDUFB9, NDUFC2, NDUFS1, NDUFS2, NDUFS3, NDUFS4, NDUFS6, NDUFS7, NDUFV1, NDUFV2, NEFL, OGDH, PABPN1, PDHA1, PDHB, PDHX, PFKM, PFN1, PGAM2, PGK1, PGM1, PHKA1, PLN, PPP1CB, PRDX1, PRKACA, PRKAR1A, PRPS1, PSAP, PSMD12, PYGM, QARS1, RAB11B, RAB7A, RAC1, RPS6KA3, RTN2, RYR1, SDHA, SDHB, SERPINA1, SERPINH1, SGCA, SGCB, SGCD, SLC25A12, SLC25A20, SLC25A3, SLC25A4, SLC4A1, SNCA, SPEG, SPTA1, SPTAN1, STIM1, SUCLA2, SUCLG1, TCAP, TMEM43, TMPO, TNNC1, TNNT1, TPI1, TPM1, TPM3, TPP1, TTN, TUBA8, TUFM, UBA1, UGP2, UNC45B, UQCRFS1, UQCRQ, VAPB, VCL, VCP, YWHAG
Column: 41598_2025_87995_MOESM9_ESM.xlsx-ST-8B-Unnamed_2

Genes (222): ACADM, ACADS, ACADSB, ACADVL, ACAT1, ACO2, ACTN2, ADSS1, AGK, AGL, AIFM1, ALDH3A2, ALDH6A1, ALDOA, AMPD1, ANK1, ANKRD1, ANXA11, APOA1, APOE, ATIC, ATP1A1, ATP1A2, ATP2A1, ATP6V1A, BAG3, BIN1, C1QBP, CACNA1S, CAMK2B, CAP2, CAPN1, CAPN3, CASQ1, CAVIN1, CCT5, CD59, CFL2, CLTC, COL12A1, COL1A1, COL4A1, COL4A2, COL6A1, COL6A2, COL6A3, COQ8A, COQ9, COX4I1, COX5A, COX6B1, COXFA4, CPT2, CRYAB, CSRP3, CTNNB1, DARS1, DCTN1, DDOST, DDX3X, DES, DLD, DMD, DNAJB2, DNM1L, DYSF, ECHS1, EEF1A2, EIF2S3, ENO3, ERLIN2, ETFB, F2, FARSB, FBLN1, FBN1, FH, FLNA, FTL, GAMT, GBE1, GNAS, GOT2, GPI, GSN, GYG1, GYS1, H1-4, HADH, HADHA, HADHB, HINT1, HK1, HNRNPA1, HNRNPDL, HNRNPK, HNRNPU, HSD17B10, HSPB1, HSPG2, IARS2, IDH2, ITGA3, ITGA7, KLHL40, KLHL41, L2HGDH, LAMA2, LAMA4, LAMB1, LAMB2, LDHA, LMNB1, LMOD3, LONP1, MAPRE2, MDH2, MT-ATP6, MT-CO2, MTX2, MYH14, MYH2, MYH3, MYH7, MYL1, MYL2, MYOT, MYPN, NDUFA11, NDUFA12, NDUFA13, NDUFA2, NDUFA9, NDUFB10, NDUFB3, NDUFB9, NDUFS1, NDUFS2, NDUFS3, NDUFS4, NDUFS6, NDUFS7, NDUFS8, NDUFV1, NDUFV2, OGDH, OPA1, PABPN1, PARK7, PBX1, PDHA1, PDHB, PDHX, PDP1, PEX1, PFKM, PFN1, PGAM2, PGK1, PGM1, PHKA1, PHKB, PPP1CB, PPP2R1A, PRDX1, PRKACA, PRKAR1A, PRPS1, PSAP, PSMD12, PYGM, QARS1, QDPR, RAB7A, RAC1, RARS1, RTN2, RYR1, SDHA, SDHB, SERPINA1, SERPINH1, SGCA, SGCB, SGCD, SGCG, SLC25A12, SLC25A20, SLC25A3, SLC25A4, SLC4A1, SNCA, SPEG, SPTA1, SPTAN1, SUCLA2, SUCLG1, TARDBP, TCAP, TG, TKFC, TMEM43, TMPO, TNNC1, TNNT1, TPI1, TPM1, TPM3, TPP1, TTN, TUBA8, TUBB2A, TUFM, UBA1, UGP2, UNC45B, UQCRFS1, UQCRQ, VAPB, VCL, VCP, YWHAG
Column: 41598_2025_87995_MOESM9_ESM.xlsx-ST-8B-Unnamed_4

Genes (146): AARS1, ACADM, ACADS, ACADVL, ACTN2, ADSS1, AGL, AIFM1, ALDOA, AMPD1, ANK1, ANXA11, ATP1A1, ATP1A2, ATP6V1A, BAG3, BIN1, CACNA1S, CAPN1, CAPN3, CASQ1, CAVIN1, CD59, CFL2, CLTC, COL12A1, COL1A1, COL4A1, COL6A1, COL6A2, COL6A3, COQ8A, COX4I1, COX5A, COX6B1, CPT2, CRYAB, DAG1, DCTN1, DES, DMD, DMPK, DNAJB2, DNM1L, DNM2, DYSF, EEF1A2, ERLIN2, ETFB, F2, FBN1, GBE1, GNAS, GPI, GSN, GYG1, HADHA, HADHB, HINT1, HK1, HNRNPA1, HNRNPDL, HNRNPK, HSD17B10, HSPB1, HSPG2, ITGA7, KLHL40, KLHL41, LAMA2, LAMB2, LMNB1, LMOD3, MDH2, MECP2, MT-CO2, MT-ND1, MT-ND5, MYBPC1, MYH14, MYH2, MYH3, MYH7, MYL1, MYL2, MYOT, MYPN, NDUFA11, NDUFB10, NDUFB3, NDUFB8, NDUFB9, NDUFS1, NDUFS2, NDUFS3, NDUFS4, NDUFS6, NDUFS7, NDUFS8, NDUFV1, NDUFV2, NEFL, OPA1, PFKM, PFN1, PGK1, PGM1, PHKA1, PHKB, PRKACA, PRKAR1A, PRPS1, PSAP, PYGM, RAB7A, RARS1, RPS6KA3, RTN2, RYR1, SDHA, SDHB, SERPINA1, SGCA, SGCB, SGCD, SGCG, SLC25A4, SLC4A1, SOD1, SPEG, SPTA1, STAC3, STIM1, SUCLA2, SUCLG1, TCAP, TNNT1, TPI1, TPM3, TTN, UBA1, UNC45B, UQCRFS1, VAPB, VCP, YWHAG
Column: 41598_2025_87995_MOESM9_ESM.xlsx-ST-8C-Human_Phenotype_-_Muscle_weakness

Genes (134): ACADM, ACADS, ACADVL, ACTN2, ADSS1, AGL, AIFM1, ALDOA, AMPD1, ANK1, ATP1A1, ATP1A2, ATP6V1A, BAG3, BIN1, CACNA1S, CAPN1, CAPN3, CASQ1, CAVIN1, CD59, CFL2, CLTC, COL12A1, COL1A1, COL1A2, COL6A1, COL6A2, COL6A3, COQ8A, COX4I1, COX5A, COX6B1, CPT2, CRYAB, DAG1, DCTN1, DES, DMD, DNM1L, DYSF, EEF1A2, ERLIN2, ETFB, F2, FBLN5, FBN1, GBE1, GNAS, GPHN, GPI, GSN, GYG1, HADHA, HADHB, HINT1, HK1, HNRNPA1, HNRNPDL, HSD17B10, HSPB1, HSPG2, KLHL40, KLHL41, LAMA2, LAMB2, LMNB1, LMOD3, LYRM7, MDH2, MT-CO2, MYBPC1, MYH14, MYH2, MYH3, MYH7, MYL1, MYL2, MYOT, MYPN, NDUFB10, NDUFB3, NDUFB8, NDUFB9, NDUFS1, NDUFS2, NDUFS3, NDUFS4, NDUFS6, NDUFS7, NDUFV1, NDUFV2, NEFL, PABPN1, PFKM, PFN1, PGK1, PGM1, PHKA1, PRKACA, PRKAR1A, PRPS1, PSAP, PYGM, RAB7A, RPS6KA3, RTN2, RYR1, SDHA, SDHB, SERPINA1, SGCA, SGCB, SGCD, SLC25A20, SLC25A4, SLC4A1, SPEG, SPTA1, STIM1, SUCLA2, SUCLG1, TCAP, TMEM43, TNNT1, TPI1, TPM3, TTN, UBA1, UNC45B, UQCRFS1, VAPB, VCP, YWHAG
Column: 41598_2025_87995_MOESM9_ESM.xlsx-ST-8C-Unnamed_2

Genes (140): ACADM, ACADS, ACADVL, ACTN2, ADSS1, AGK, AGL, AIFM1, ALDOA, AMPD1, ANK1, ANXA11, ATP1A1, ATP1A2, ATP6V1A, BAG3, BIN1, CACNA1S, CAPN1, CAPN3, CASQ1, CAVIN1, CD59, CFL2, CLTC, COL12A1, COL1A1, COL4A1, COL6A1, COL6A2, COL6A3, COQ8A, COX4I1, COX5A, COX6B1, CPT2, CRYAB, DCTN1, DES, DMD, DNAJB2, DNM1L, DYSF, EEF1A2, ERLIN2, ETFB, F2, FBN1, GBE1, GNAS, GPI, GSN, GYG1, HADHA, HADHB, HINT1, HK1, HNRNPA1, HNRNPDL, HNRNPK, HSD17B10, HSPB1, HSPG2, ITGA7, KLHL40, KLHL41, LAMA2, LAMB2, LMNB1, LMOD3, MDH2, MT-ATP6, MT-CO2, MYH14, MYH2, MYH3, MYH7, MYL1, MYL2, MYOT, MYPN, NDUFA11, NDUFB10, NDUFB3, NDUFB9, NDUFS1, NDUFS2, NDUFS3, NDUFS4, NDUFS6, NDUFS7, NDUFS8, NDUFV1, NDUFV2, OPA1, PABPN1, PEX1, PFKM, PFN1, PGK1, PGM1, PHKA1, PHKB, PRKACA, PRKAR1A, PRPS1, PSAP, PYGM, RAB7A, RARS1, RTN2, RYR1, SDHA, SDHB, SERPINA1, SGCA, SGCB, SGCD, SGCG, SLC25A20, SLC25A4, SLC4A1, SPEG, SPTA1, SUCLA2, SUCLG1, TARDBP, TCAP, TKFC, TMEM43, TNNT1, TPI1, TPM3, TTN, UBA1, UNC45B, UQCRFS1, VAPB, VCP, YWHAG
Column: 41598_2025_87995_MOESM9_ESM.xlsx-ST-8C-Unnamed_4

Paper: PMC11770181 (part 2 of 2)
